Gene lists read by software from the paper's tables and supplementary files (Rummagene). Names were converted to human gene symbols, whatever the organism studied; row order is not kept.

Genes (72): ACE2 AGRP ANG ANGPTL3 BOC C1QTNF1 C2 CA1 CCL14 CCL18 CCL5 CFHR5 CHL1 CNDP1 COMP CRTAC1 CST3 CTSL DECR1 EFEMP1 F7 FCGR2A FCGR3B GAS6 GNLY ICAM1 ICAM3 IL16 IL17D IL18 IL27 IL4R IL6 LILRB1 LILRB2 LPL MEGF9 MERTK MET MFAP5 MMP12 MMP7 NID1 NPPB NRP1 OLR1 OSMR PAM PCOLCE PGF PLTP PLXNB2 PROC PRSS8 REN SAA4 SELPLG SERPINA5 SOD2 SORT1 ST6GAL1 TCN2 TF TIMD4 TIMP1 TNC TNFRSF10A TNFRSF10B TNFRSF11A VCAM1 VSIG2 XCL1
Column: Table_1.docx-0-Abbreviation

Paper: PMC10900234
